Paper: PMC8429938
Gene lists read by software from the paper's tables and supplementary files (Rummagene). Names were converted to human gene symbols, whatever the organism studied; row order is not kept.

Column: DataSheet1.docx-2-Gene
Caption: Click here for additional data file
Genes (12): AKT3 BEST3 DST GRB10 HNRNPUL1 MCMDC2 PDE6C SLC22A2 SMARCD2 SNX19 TAB2 TRIM7

Column: DataSheet1.docx-3-Gene
Caption: Click here for additional data file
Genes (18): ALKBH5 BARX2 CFAP43 EGFR GNB5 GPR3 HPSE IER3IP1 KCNK1 MARK3 MBP OXCT1 SMAD4 SS18 TPBG TRIM7 TYMS WDR76

Column: DataSheet1.docx-6-NSC777205
Caption: Click here for additional data file
Genes (28): ABL1 AKT1 AURKA AURKB CHUK CYP1A1 EGFR ERBB2 FLT1 IKBKB KDR MAOB MAP3K11 MTOR NOS2 PDGFRB PI4KB PIK3CA PIK3CB PIK3CD PIK3CG PIM1 PPP1CA PRKCZ STK33 SYK TBK1 TGFBR1

Column: fphar-12-691234.nxml--Unnamed_3
Caption: including JNJ38877618, MTX211, SGX-523, altiratinib, TAS-6417, voxtalisib, PI-103 HCL, AMG-458 (c-MET), CC115, and others (**Table 4**)  NCI investigational drugs and molecular targets correlation with anticancer fingerprint of NSC777205 and NSC777207TargetIGHMBP2CG2572GRM3CDK6METRPS6KB1CTTNMOSEGFRSLC25A13CG2460PIK3R2ERBB2TGFB2CCND1FGF3HBE1BRCA2MYCNRARB
Genes (18): BRCA2 CCND1 CDK6 CTTN EGFR ERBB2 FGF3 GRM3 HBE1 IGHMBP2 MET MOS MYCN PIK3R2 RARB RPS6KB1 SLC25A13 TGFB2
